Source: Rummagene, which extracts columns of genes from supplementary tables. Genes are given as human symbols even where the study used another organism, and not in the table's order.

Genes (13): MTOR, BRAF, SYNGAP1, PTEN, EIF4B, KRAS, PTPN11, LZTR1, DEPDC5, CBL, SPRED1, NF1, RPS6KB1
Column: genes-12-01746.nxml--Mutations_in_10_000_ASD_Cases
Caption: of specific genes within the mTOR pathway, most often paralleled with ASD and epilepsy (**Table 1**)  Summary of selected signalopathy-associated clinical phenotypes and respective findings in rodent and human cell modelsmTOR PathwayTSC1-2PTENAKT1-3MTORRICTOR/RAPTORRHEBS6KeIF4EeIF4E-BDEPDC5NPRL2RAS PathwaySYNGAP1NF1SPRED1SOS1CBLHRASNRASKRASRIT1RAF1BRAFMEK1/2PTPN11 (SHP2)LZTR1

Paper: PMC8624393
